Paper: PMC4973970
Gene lists read by software from the paper's tables and supplementary files (Rummagene). Names were converted to human gene symbols, whatever the organism studied; row order is not kept.

Column: pone.0159609.s002.xlsx-Results_Discovery_phase_I-Unnamed_18
Caption: After quality control, a total of 2562 confidential SNVs remained (**S1 Table**)  Discovery phase (Phase I): complete list of 2562 SNVs after quality control.Pooled re-sequencing of 122 UC genes in 790 Dutch UC patients resulted in 7969 SNVs. After quality control (see material and methods, Fig 2) 2562 SNVs remained. This list provides an overview of all 2562 SNVs including association analysis with the control cohort, annotation and selection of variants for follow-up. Association analysis was done with the Chi-squared and the Fisher-exact tests with R statistical software. The allele frequency was based on allele counts per SNV. Variants were annotated using SNPeff and SeattleSeq. To check for regulatory functions of the variants, the Encyclopedia of DNA Elements (ENCODE) was searched using the UCSC Genome Browser. Chromosome = chromosome number (Hg 19), Position = base pair position (Hg 19), Chr:position = combined chromosome and position (Hg 19), Nr_pools = number of pools (of 12 patients) in which variant is detected, SNV = rs-id if available from dbSNP137, refAllele = reference allele, altAllele = alternative allele, UC_freq = allele frequency detected in 790 UC patients, Controls_GoNL_Freq = allele frequency detected in 500 healthy controls of the Genome of the Netherlands cohort(GoNL), CHISQ = p-value after Chi-squared test, FISHER = p-value after Fisher-exact test, Wash_EA_AF = allele frequency based on European population in Exome Variant Server (http://evs.gs.washington.edu/EVS/), 1000G_EUR_AF = allele frequency based on European population in 1000 genomes (http://www.1000genomes.org), ExAC = allele frequency based on Exome Aggregation Consortium (http://exac.broadinstitute.org), HGVS.c = Variant using Human Genome Variation Society notation (DNA level), HGVS.p = If variant is coding, this field describes the variant using Human Genome Variation Society notation(Protein level), SnpEff_effect = Effect of this variant based on SnpEff, SnpEff_gene_biotype = This field is 'CODING' if any transcript of the gene is marked as protein coding, SnpEff_gene_name = name of the Gene, Selection group = genes selected in UC genes or genest hat lead to spontaneous colitis when knocked-out in mice. DNASE1 = DNase I hypersensitive sites from ENCODE, HISTONE = histone modification from ENCODE, POLYMERASE = polymerase subunits from ENCODE, TFBS = Transcription Factor Binding Sites from ENCODE, DNASE1_CELLTYPES = DNase I hypersensitive sites specific cell types from ENCODE, HISTONE_CELLTYPES = histone modification specific cell types from ENCODE, POLYMERASE_CELLTYPES = polymerase specific cell types from ENCODE, TFBS_CELLTYPES = Transcription Factor Binding Sites specific cell types from ENCODE, PolyPhen = polymorphism phenotyping, used to predict functional effect of human missense variant, in this study the damaging effect cut-off is between 0.8–1.0. ClinicalAssociation = link with known clinical association, SIFT = predicts whether an amino acid substit [...]
Genes (147): ACSL6, ADA, ADCY3, AOAH, APEH, ARPC2, BABAM2, BORCS5, C1GALT1, C1orf53, CALM3, CAPN10, CARD11, CARD9, CCDC116, CCDC82, CCDC88B, CD226, CD244, CD48, CD6, CEBPG, CHURC1, CNTF, COMMD1, CREM, CRTC3, CSF2, CXCL5, DDX41, DLD, DNMT3B, DOK3, ENTR1, EXOC3, FOSL2, G6PD, GALC, GLS, GNA12, GPR18, GPR183, GPR35, GPR65, GPX2, GSDMA, HNF4A, ICOSLG, IFIH1, IFNG, IKBKG, IL10, IL12B, IL13, IL2, IL21, IL23R, IL3, IL4, IL5, INPP5E, IRF1, IRF5, IRGM, ITGAL, ITIH3, ITIH4, JAK2, JRKL, KIF21B, KIR2DL1, LIF, LIME1, LPXN, LSP1, MAML2, MANBA, MMEL1, MST1, MTMR3, MUC2, MUSTN1, MX2, NDUFAF1, NFIL3, NFKB1, NXPE1, NXPE4, ORMDL3, OSM, P4HA2, PDLIM4, PEPD, PFKFB4, PKIG, PLCL1, PMPCA, PNKD, PRKCB, PRKCD, PRR33, PRXL2B, PSMD3, PTGER4, R3HDML, RAB15, RFTN2, RHOA, RIMBP3, RORC, RUNX3, SDF4, SEC16A, SLC11A1, SLC22A4, SLC22A5, SLC2A4RG, SLC9A3, SMAD7, SMURF1, SNAPC4, SPRED2, STAT1, STAT3, STAT4, SYT8, TLR5, TMBIM1, TNFAIP3, TNFRSF14, TNFRSF18, TNFRSF4, TNFRSF6B, TNFRSF9, TNNI2, TNPO3, TRAF3IP2, TTC34, TYK2, UBAC2, UBE2L3, VDR, WAS, XBP1, ZFP90, ZFP91, ZGPAT

Column: pone.0159609.s003.xlsx-Follow-up_association-Unnamed_2
Caption: cases, 1166 healthy controls and 111 SNVs, with a genotype call rate of 98% (**S2 Table**)  Replication phase 1 (Phase II): complete list of 111 SNVs after quality control.Follow-up genotyping of 171 SNVs (after quality control) in an additional Dutch cohort (funded by the Parelsnoer Institute) consisted of 1021 UC cases, 1166 healthy controls and 111 SNVs, with a genotype call rate of 98%. Allelic association analysis (χ2 test, PLINK v1.07) and permutation (10,000X) association analysis was performed with the Mega-analysis of Rare Variants (MARV) software, significance cut-off p-value of <0.05. A Gene-Based analysis was performed with EPACTS-software, 45 genes (all variants with AF < 0.05) were tested with the SKAT-O test. (http://genome.sph.umich.edu/wiki/EPACTS). OR = Odds Ratio, Zstat_10,000perm = Z-statistic (which is compared to a reference standard normal distribution) after 10,000 permutations, P_10,000perm = p-value after 10,000 permutations (MARV software).(XLSX)  Click here for additional data file
Genes (58): ADCY3, AOAH, BABAM2, BORCS5, C1GALT1, CARD11, CARD9, CCDC116, CCDC88B, CD226, CD244, CREM, DNMT3B, DOK3, EXOC3, GNA12, GPR35, HNF4A, IKBKG, IL12B, IL23R, ITIH4, JAK2, KIF21B, LIME1, LSP1, MAML2, MMEL1, MST1, MTMR3, MUC2, NDUFAF1, NFKB1, NXPE1, NXPE4, ORMDL3, OSM, PMPCA, PNKD, PRKCB, RAB15, RFTN2, RUNX3, SLC11A1, SLC22A5, SLC2A4RG, SLC9A3, SPRED2, STAT4, TLR5, TNFAIP3, TNFRSF18, TNFRSF6B, TNFRSF9, TNPO3, TRAF3IP2, TYK2, WAS
